Paper: PMC5253645
Gene lists read by software from the paper's tables and supplementary files (Rummagene). Names were converted to human gene symbols, whatever the organism studied; row order is not kept.

Column: ncomms14126-s6.xlsx-1-human_symbol
Caption: Supplementary Dataset 6Markers of cell cycle phases from Whitfield et al. For each gene reported are its official gene symbol in human and mouse species; the associated cell cycle phase in which the gene is expressed and its ensemble id in human
Genes (36): BIRC5, BRCA1, BRCA2, BUB1, BUB1B, CCNA2, CCNB1, CCNB2, CCNE1, CCNE2, CCNF, CDC20, CDC25A, CDC25B, CDC25C, CDC6, CDKN1A, CDKN2D, CDKN3, CENPA, CENPF, CKS2, DHFR, E2F1, E2F5, MCM2, MCM6, MSH2, NASP, NPAT, PCNA, RRM1, RRM2, SLBP, TOP2A, TYMS
